Gene lists read by software from the paper's tables and supplementary files (Rummagene). Names were converted to human gene symbols, whatever the organism studied; row order is not kept.

Genes (7): C4A, C7, C9, C3, C5, C6, C2
Column: main.nxml--Formulations
Caption: With regard to the determination of total aflatoxins, all treatments dramatically inhibited its production (**Table 3**)  Total aflatoxin determination of Aspergillus flavus treated with different nanoformulations at 40% concentrationC1C2C3C4C5C6C7C8C9

Paper: PMC6536732
